Source: Rummagene, which extracts columns of genes from supplementary tables. Genes are given as human symbols even where the study used another organism, and not in the table's order.

Genes (15): BIRC5, BUB1, CENPF, CETN1, FBXO5, KIF23, KIF4A, KNTC1, NDE1, POLB, PRC1, SMC3, TPX2, TTK, TUBG1
Column: pone.0089649.s002.pdf-0-AURK
Caption: spindle complex in TLX1-associated targets from DN2 thymocytes (NES = 2.21, q-value = 0.02) (**Figure S2**)  GSEA analysis shows positive enrichment for spindle components in IgHµ-TLX1TgPrkdcScid/Scid premalignant thymocytes. (A) Enrichment plots showing up-regulation of mitotic spindle and tubular formation genes in DN2 thymocytes from IgHµ-TLX1TgPrkdcScid/Scid mice. (B) Heat map depicting expression patterns of mitotic spindle and tubular formation genes in DN2 fractions of PrkdcScid/Scid and IgHµ-TLX1TgPrkdcScid/Scid mice. Red and blue indicate higher and lower expression, respectively.(PDF)  Click here for additional data file

Paper: PMC3935916
